Paper: PMC13814554 (part 4 of 4)
Gene lists read by software from the paper's tables and supplementary files (Rummagene). Names were converted to human gene symbols, whatever the organism studied; row order is not kept.

Column: mmc20.xlsx-Sheet1-gene
Genes (2306): AAK1, ABCA1, ABCF1, ABCG1, ABHD5, ABLIM1, ABRACL, ABRAXAS1, ACAA1, ACAA2, ACADVL, ACBD3, ACKR3, ACOT9, ACP5, ACSL1, ACSL3, ACTB, ACTG1, ACTN4, ACTR2, ACTR3, ADA2, ADAM19, ADD3, ADGRE2, ADGRE3, ADGRE5, ADI1, ADSS2, AFF4, AGFG1, AGO2, AGPAT4, AGPAT5, AGTRAP, AHI1, AHNAK, AHR, AHSP, AIF1, AIMP1, AKAP13, AKAP9, AKIRIN1, AKNA, AKR1A1, ALCAM, ALDH2, ALDOA, ALG13, ALKBH7, ALOX5AP, ALYREF, AMD1, ANAPC11, ANAPC16, ANK1, ANKIB1, ANKRD10, ANKRD12, ANKRD26, ANKRD28, ANKRD33B, ANKRD46, ANPEP, ANXA1, ANXA2, ANXA5, ANXA6, ANXA7, AOAH, AP1S1, AP1S2, AP2B1, AP2S1, AP3M2, AP3S1, APLP2, APMAP, APOBEC3A, APOBEC3C, APOBEC3G, APOBEC3H, APOC1, APOD, APOE, APOL6, APRT, AQP3, AQP9, ARAP2, ARCN1, AREG, ARF1, ARF4, ARF5, ARF6, ARFGAP3, ARGLU1, ARHGAP15, ARHGAP18, ARHGAP30, ARHGAP45, ARHGAP9, ARHGDIA, ARHGDIB, ARHGEF6, ARHGEF7, ARID3A, ARID4B, ARID5A, ARID5B, ARIH2, ARL4A, ARL4C, ARL5B, ARL6IP1, ARL6IP5, ARL8B, ARLN, ARMH1, ARPC1B, ARPC2, ARPC3, ARPC4, ARPC5, ARPP19, ARRB2, ARRDC2, ARRDC4, ASAH1, ASAP1, ATAD2, ATF3, ATF4, ATF7IP2, ATG12, ATG2A, ATOX1, ATP11B, ATP13A3, ATP1A1, ATP1B3, ATP2B1, ATP2B4, ATP5F1A, ATP5F1B, ATP5F1C, ATP5F1E, ATP5IF1, ATP5MC1, ATP5MC2, ATP5MC3, ATP5ME, ATP5MF, ATP5MG, ATP5MK, ATP5PD, ATP5PF, ATP5PO, ATP6AP2, ATP6V0B, ATP6V0D1, ATP6V0E1, ATP6V1C2, ATP6V1E1, ATP6V1F, ATP6V1H, ATXN1, AUP1, AUTS2, AVPI1, B2M, B3GNT2, B3GNT5, B3GNT7, B4GALT1, B4GALT5, BACH1, BACH2, BAG1, BAG3, BANF1, BANK1, BANP, BASP1, BATF, BAX, BAZ1A, BBLN, BCAS2, BCL11B, BCL2, BCL2A1, BCL2L11, BCL3, BCL6, BCL7B, BCLAF1, BCOR, BEST1, BEX3, BEX4, BFAR, BHLHE40, BID, BIN1, BIRC2, BIRC3, BLOC1S1, BLOC1S2, BLOC1S4, BLOC1S6, BLTP1, BLVRB, BNIP2, BNIP3L, BORCS5, BPTF, BRAF, BRD1, BRD2, BRD4, BRD9, BRI3, BRK1, BSG, BST2, BTF3, BTG1, BTG2, BTG3, BUD31, BZW1, C11orf21, C11orf58, C12orf75, C14orf119, C16orf54, C17orf107, C19orf53, C1D, C1QA, C1QB, C1QBP, C1QC, C1orf162, C1orf56, C3AR1, C5AR1, C9orf72, C9orf78, CA5B, CAAP1, CALM1, CALM2, CALM3, CALR, CAMK4, CAMLG, CANX, CAP1, CAPG, CAPNS1, CAPZA1, CAPZA2, CAPZB, CARD16, CARD19, CASP4, CAST, CBLB, CBX3, CBX6, CCDC107, CCDC12, CCDC137, CCDC167, CCDC174, CCDC50, CCDC57, CCDC59, CCDC82, CCDC88A, CCDC93, CCL18, CCL2, CCL20, CCL3, CCL3L1, CCL4, CCL4L2, CCL5, CCM2, CCND2, CCNG1, CCNH, CCNI, CCNK, CCNL1, CCNT1, CCNY, CCPG1, CCR1, CCR6, CCR7, CCRL2, CCSER2, CD109, CD14, CD151, CD163, CD164, CD2, CD226, CD247, CD28, CD300E, CD302, CD37, CD3D, CD3E, CD4, CD40, CD40LG, CD44, CD47, CD48, CD52, CD53, CD55, CD58, CD6, CD63, CD68, CD69, CD7, CD70, CD74, CD81, CD83, CD86, CD8A, CD8B, CD9, CD93, CD96, CD99, CDC37, CDC37L1, CDC42, CDC42SE1, CDC42SE2, CDC50A, CDK17, CDK9, CDKN1A, CDKN1B, CDKN2A, CDV3, CEBPB, CEBPD, CEBPG, CEBPZ, CELF2, CEMIP2, CENPC, CENPF, CENPM, CEP135, CFAP36, CFD, CFL1, CFLAR, CFP, CHCHD10, CHCHD2, CHCHD5, CHD1, CHD2, CHIC2, CHLSN, CHMP1B, CHMP2A, CHMP2B, CHMP3, CHMP4B, CHRAC1, CHST11, CHST12, CIAO2B, CIB1, CIRBP, CISD2, CITED2, CKAP2, CKB, CKLF, CKS1B, CKS2, CLCN3, CLEC10A, CLEC2B, CLEC2D, CLEC4E, CLEC5A, CLEC7A, CLIC1, CLIC3, CLIP4, CLK1, CLTA, CLTB, CLU, CMC2, CMIP, CMPK1, CMSS1, CMTM6, CMTM7, CNBP, CNIH1, CNN2, CNOT2, CNOT6L, CNTRL, COMMD6, COMT, COMTD1, COPA, COPB1, COPE, COPS2, COPS8, COPS9, CORO1A, CORO1B, CORO7, COTL1, COX14, COX17, COX20, COX4I1, COX5B, COX6A1, COX6C, COX7A2, COX7B, COX7C, COX8A, COXFA4, COXFA4L3, CPNE1, CPNE7, CPVL, CRBN, CREBRF, CREM, CRIP1, CRNKL1, CRYBG1, CSDE1, CSF1R, CSF2RA, CSF3R, CSGALNACT2, CSK, CSNK1A1, CSNK1D, CSNK1G2, CSRNP1, CSRP1, CST3, CST6, CST7, CSTA, CSTB, CTLA4, CTNNB1, CTNNBL1, CTR9, CTSA, CTSB, CTSC, CTSD, CTSH, CTSL, CTSS, CTSW, CTSZ, CUL3, CUTA, CWC15, CWC25, CXCL16, CXCL2, CXCL3, CXCL8, CXCR3, CXCR4, CXCR6, CXXC5, CYBA, CYBB, CYCS, CYLD, CYP1B1, CYP20A1, CYP27A1, CYRIA, CYRIB, CYSTM1, CYTH1, CYTIP, DAD1, DAP, DAZAP1, DAZAP2, DBF4, DBI, DCTN4, DCTN6, DCUN1D3, DCXR, DDIT3, DDIT4, DDOST, DDRGK1, DDT, DDX21, DDX24, DDX27, DDX3X, DDX3Y, DDX46, DDX5, DDX50, DDX6, DEGS1, DEK, DENND3, DENND4A, DERL2, DHRS7, DHRSX, DHX36, DHX40, DIP2A, DLEU7, DLK1, DLST, DMAC1, DMXL2, DNAAF1, DNAJA1, DNAJA2, DNAJB1, DNAJB4, DNAJB6, DNAJC1, DNAJC15, DNAJC8, DNAJC9, DNM1L, DNMBP, DNTTIP2, DOCK10, DOCK2, DOCK8, DOK2, DPP7, DPY30, DPYD, DPYSL2, DRAM1, DRAP1, DSE, DSTN, DUSP1, DUSP10, DUSP16, DUSP2, DUSP4, DUSP5, DUSP6, DYNC1H1, DYNC1LI1, DYNLL1, DYNLL2, DYNLT1, EAPP, EBF1, ECE1, EDF1, EEF1A1, EEF1B2, EEF1D, EFHD2, EFR3A, EGR1, EGR3, EHD1, EHD4, EIF1, EIF1AX, EIF1B, EIF2A, EIF2B4, EIF2S2, EIF3A, EIF3D, EIF3E, EIF3F, EIF3H, EIF3I, EIF3J, EIF3K, EIF3L, EIF3M, EIF4A1, EIF4A3, EIF4B, EIF4E2, EIF4EBP1, EIF4G2, EIF4H, EIF5, EIF5A, EIF5B, EIF6, ELF1, ELL2, ELOB, ELOC, ELOVL5, EMB, EMC1, EMC10, EMC6, EMC7, EMC8, EMD, EMILIN2, EML4, EMP1, EMP3, ENG, ENO1, ENSA, ENY2, EPB41L3, EPC1, EPS15, EPSTI1, EREG, ERGIC3, ERICH1, ERLEC1, ERN1, ERO1A, ERO1B, ERP44, ETF1, ETHE1, ETS1, ETS2, ETV3, EVI2A, EVI2B, EVI5, EVL, EWSR1, EXOSC6, EZH2, EZR, F13A1, FABP4, FABP5, FABP6, FAH, FAM107B, FAM133B, FAM13A, FAM162A, FAM177A1, FAM32A, FAM53C, FAM78A, FAS, FASN, FAU, FBL, FBP1, FBXO21, FBXO33, FBXO34, FBXO7, FCAR, FCER1G, FCGR1A, FCGR2A, FCGR2B, FCGR3A, FCGRT, FCMR, FCN1, FDFT1, FDX1, FERMT3, FGD2, FGD4, FGL2, FGR, FHIP2A, FILIP1L, FIS1, FKBP11, FKBP1A, FKBP2, FKBP5, FKBP8, FLNA, FN1, FNBP1, FNIP2, FOLR2, FOS, FOSB, FOSL2, FOXP1, FPR1, FPR2, FRG1, FRMD4B, FTH1, FTL, FUBP1, FUNDC2, FUOM, FURIN, FUS, FXR1, FXYD5, FYB1, FYN, FYRD1, FYTTD1, G0S2, G3BP1, G3BP2, GABARAP, GABARAPL1, GABPB1, GADD45A, GADD45B, GADD45G, GADD45GIP1, GAK, GAL, GALK1, GALNT11, GALNT2, GALR2, GAPDH, GAR1, GARRE1, GAS6, GAS7, GATA3, GBP2, GBP4, GBP5, GCA, GCC2, GCH1, GCHFR, GDI1, GDI2, GDPGP1, GFPT1, GGA2, GGCX, GHITM, GID8, GIMAP4, GK, GLA, GLIPR1, GLIPR2, GLRX, GLS, GLUD1, GLUL, GMFG, GNA13, GNA15, GNAI2, GNAI3, GNAQ, GNB1, GNB2, GNB5, GNG2, GNG5, GNL1, GNLY, GNPTAB, GOLGA7, GOLGA8B, GOLGB1, GOLPH3, GOLT1B, GPAT3, GPAT4, GPBP1, GPCPD1, GPR132, GPR137B, GPR171, GPR18, GPR183, GPR35, GPRIN3, GPS2, GPX4, GRB2, GRINA, GRN, GRPEL1, GSDMD, GSN, GSPT1, GSTK1, GSTO1, GSTP1, GTF2B, GTF2E2, GTF2F1, GTF3A, GUK1, GUSB, GXYLT1, GYG1, GYPC, GZMA, GZMB, GZMH, GZMK, H1-2, H1-3, H2AC20, H2AJ, H2AX, H2AZ1, H2AZ2, H3-3A, H3-3B, H4C3, HADHA, HAGH, HAT1, HAUS3, HAVCR2, HBA1, HBA2, HBB, HBEGF, HBP1, HCAR2, HCK, HCLS1, HCST, HEATR5B, HEBP2, HECA, HECTD1, HERC1, HERC5, HERPUD1, HERPUD2, HES4, HEXA, HEXIM1, HGSNAT, HIF1A, HIGD2A, HINT1, HIPK1, HIPK2, HLA-A, HLA-B, HLA-C, HLA-DMA, HLA-DMB, HLA-DPA1, HLA-DPB1, HLA-DQA1, HLA-DQA2, HLA-DQB1, HLA-DRA, HLA-DRB1, HLA-DRB5, HLA-E, HLA-F, HM13, HMGA1, HMGB1, HMGB2, HMOX1, HMOX2, HNMT, HNRNPA0, HNRNPA1, HNRNPA2B1, HNRNPAB, HNRNPH1, HNRNPH2, HNRNPL, HNRNPM, HNRNPUL1, HOPX, HPGD, HPS3, HPS4, HRK, HSBP1, IARS2, ICAM1, ICAM2, ICAM3, ICOSLG, ID1, ID2, ID3, IDH2, IDH3B, IDI1, IDS, IER2, IER3, IER5, IER5L, IFI16, IFI27L2, IFI30, IFI44, IFI6, IFITM1, IFITM2, IFITM3, IFNAR2, IFNG, IFNGR1, IFNGR2, IFRD1, IFT57, IGBP1, IGF2BP3, IGFBP4, IGFBP7, IK, IKBKE, IKZF1, IKZF3, IL10RA, IL13RA1, IL15, IL18R1, IL1B, IL1RN, IL21R, IL2RA, IL2RB, IL2RG, IL32, IL4R, IL6R, IL6ST, IL7R, ILF2, IMPA1, IMPDH2, INHBA, INSIG1, INTS6, IPCEF1, IQGAP1, IQGAP2, IRAK3, IRF1, IRF2BP2, IRF4, IRF7, IRF9, IRS2, ISCA1, ISG15, ISG20, IST1, ITGA1, ITGA4, ITGA6, ITGAM, ITGAX, ITGB1, ITGB2, ITGB7, ITK, ITM2A, ITM2B, ITM2C, ITPKB, ITPR2, ITPRIP, ITSN2, IVNS1ABP, IZUMO4, JAK1, JAML, JARID2, JCHAIN, JMJD1C, JMJD6, JMY, JOSD1, JPT1, JUN, JUNB, JUND, JUP, KANSL1, KANSL2, KAT6A, KBTBD2, KCNN4, KCTD20, KDELR1, KDELR2, KDM2B, KDM4B, KDM6B, KDSR, KEAP1, KGD4, KHDRBS1, KIF5B, KLF10, KLF2, KLF3, KLF4, KLF6, KLF9, KLHL24, KLHL6, KLRB1, KLRD1, KMT2E, KPNA2, KPNA4, KPNB1, KRAS, KRTCAP2, KSR1, KTN1, KYNU, L3MBTL3, LACTB, LAG3, LAMP1, LAMP2, LAMTOR1, LAMTOR2, LAMTOR4, LAP3, LAPTM4A, LAPTM5, LASP1, LBH, LCK, LCOR, LCP1, LCP2, LDHA, LDHB, LDLR, LDLRAD4, LENG8, LEPROTL1, LGALS1, LGALS3, LGALS3BP, LGMN, LIAS, LILRA5, LILRB2, LILRB4, LIMS1, LITAF, LLPH, LMAN2, LMNA, LMNB1, LMO4, LMO7, LPAR6, LPCAT1, LPGAT1, LPIN1, LPL, LPXN, LRG1, LRPAP1, LRRC75A, LRRFIP1, LSM1, LSP1, LST1, LTA4H, LTAP1, LTB, LTC4S, LY6E, LY86, LY96, LYAR, LYN, LYPD3, LYSMD2, LYST, LYZ, M6PR, MACO1, MACROH2A1, MAD1L1, MAF, MAFB, MAFF, MAFK, MAGOH, MAGT1, MALT1, MAN1A1, MANBA, MAP1LC3A, MAP1LC3B, MAP2K1, MAP2K3, MAP3K2, MAP3K8, MAP4, MAP4K1, MAPK1IP1L, MAPKAPK2, MAPRE1, MAPRE2, MARCHF1, MARCHF2, MARCHF5, MARCHF7, MARCKS, MARCKSL1, MARCO, MAST4, MAT2A, MATK, MBNL1, MBNL2, MBP, MCEMP1, MCL1, MCM6, MCRIP1, MCTP2, MCUB, MDFIC, MDK, MECP2, MED10, MED23, MED4, MEF2A, MEF2C, METAP2, METRNL, MGAT1, MGAT4A, MGST3, MICOS10, MICOS13, MIDEAS, MIDN, MIER1, MIF, MIS18BP1, MITD1, MKNK2, MLF2, MLLT11, MMP19, MNDA, MOB1A, MOB4, MORC3, MORF4L1, MORF4L2, MPC2, MPEG1, MPHOSPH6, MPP1, MPP7, MPZL3, MRC1, MRFAP1, MRFAP1L1, MS4A1, MS4A4A, MS4A6A, MS4A7, MSL3, MSN, MSR1, MT1E, MT1X, MT2A, MTHFD2, MTMR3, MTMR6, MTSS1, MX1, MX2, MXD1, MXD4, MYADM, MYBL1, MYC, MYCN, MYDGF, MYH9, MYL12A, MYL12B, MYL6, MYLIP, MYO1C, MYO1F, MYO1G, MZB1, MZT2A, MZT2B, N4BP1, NAA38, NAA50, NABP1, NACA, NADK, NAMPT, NANS, NAP1L1, NAP1L4, NAPA, NARF, NASP, NBDY, NBEAL1, NCBP2, NCF4, NCK2, NCOA7, NCOR1, NCR3, NDEL1, NDFIP1, NDRG1, NDUFA1, NDUFA11, NDUFA12, NDUFA13, NDUFA2, NDUFA3, NDUFA5, NDUFA6, NDUFAF8, NDUFB1, NDUFB11, NDUFB2, NDUFB3, NDUFB4, NDUFB5, NDUFB6, NDUFB7, NDUFB8, NDUFB9, NDUFC2, NDUFS5, NDUFS6, NDUFV2, NEDD8, NEDD9, NELFCD, NELFE, NEU1, NFAT5, NFATC1, NFATC2IP, NFE2L2, NFIL3, NFKB1, NFKB2, NFKBIA, NFKBID, NFKBIE, NFKBIZ, NFU1, NIBAN1, NIBAN3, NICOL1, NINJ1, NKG7, NLRP3, NMD3, NME1, NME2, NMT1, NOL7, NOP10, NOP56, NOP58, NPC2, NPDC1, NPIPB5, NPM1, NQO2, NR1D2, NR1H2, NR3C1, NR4A1, NR4A2, NR4A3, NRBP1, NRROS, NSA2, NSD3, NSMCE1, NSMCE3, NT5C3A, NTMT1, NUB1, NUCB1, NUCLEOLIN, NUDT14, NUMB, NUP58, NUP62, NUP98, NUSAP1, NUTF2, NXF1, OASL, OAT, OAZ1, ODC1, ODF2L, OFD1, OGA, OGDH, OLA1, OLR1, OMA1, OPN3, OPTN, ORAI1, OSBPL8, OSER1, OSM, OST4, OSTC, OSTF1, OTOA, OTUD1, OXNAD1, OXSR1, P2RY10, P2RY8, P4HB, PABPC1, PABPC4, PABPN1, PAF1, PAFAH1B1, PAIP2, PAK2, PAPOLA, PARK7, PARL, PARP8, PARVG, PASK, PAXX, PBDC1, PBX4, PBXIP1, PCGF5, PCIF1, PCSK1N, PCSK7, PDCD1, PDCD10, PDCD11, PDCD4, PDCD5, PDCD6IP, PDCL3, PDE3B, PDE4A, PDE4B, PDE4D, PDE7A, PDIA3, PDIA6, PDLIM7, PDP1, PDXK, PDZD8, PEA15, PELI1, PER1, PERP, PET100, PFDN1, PFDN5, PFKFB3, PFN1, PGAM1, PGAP1, PGK1, PGRMC2, PHACTR1, PHACTR2, PHB2, PHF1, PHF11, PHF12, PHF20, PHF20L1, PHF3, PHF5A, PHLDA1, PHLDA2, PHLDB3, PHPT1, PHTF2, PI4KA, PIAS1, PID1, PIK3IP1, PIK3R1, PIKFYVE, PILRA, PIM1, PIM2, PIM3, PIP4K2A, PITHD1, PITPNC1, PKM, PLA2G7, PLAAT3, PLAAT4, PLAC8, PLAU, PLAUR, PLCG2, PLD3, PLEKHA2, PLEKHA3, PLEKHB2, PLEKHG1, PLEKHG2, PLEKHM2, PLEKHO1, PLIN2, PLK3, PLP2, PLSCR1, PLXDC2, PMAIP1, PMEPA1, PMF1, PMP22, PMPCB, PNP, PNPLA8, PNRC1, PNRC2, POLB, POLE4, POLR1C, POLR1D, POLR2A, POLR2F, POLR2K, POLR2L, POLR3E, POMP, POR, PPA1, PPARG, PPDPF, PPFIBP2, PPIA, PPIB, PPIF, PPIG, PPIL4, PPM1B, PPM1G, PPP1CA, PPP1CB, PPP1R14A, PPP1R14B, PPP1R15A, PPP1R15B, PPP1R16B, PPP1R18, PPP1R2, PPP2CA, PPP2R5C, PPP3CA, PPP4C, PPT1, PQBP1, PRCD, PRCP, PRDM1, PRDM2, PRDX1, PRDX2, PRDX4, PRELID1, PREX1, PRF1, PRKAA1, PRKAR2A, PRKCH, PRKX, PRMT2, PRMT9, PRNP, PRP4K, PRPF38B, PRPF40A, PRPS1, PRR7, PRRC2C, PRXL2C, PSAP, PSENEN, PSMA2, PSMA3, PSMA4, PSMA6, PSMA7, PSMB2, PSMB3, PSMB4, PSMB5, PSMB6, PSMB9, PSMC1, PSMD12, PSMD13, PSMD14, PSMD4, PSMD7, PSMD8, PSMD9, PSME1, PSME2, PSME4, PSMG2, PSTPIP1, PTGER2, PTGER4, PTGS2, PTMA, PTMS, PTP4A1, PTPN1, PTPN22, PTPRC, PTPRE, PTTG1, PWP1, PXN, PYCARD, PYHIN1, QKI, R3HDM4, RAB10, RAB11A, RAB11FIP1, RAB13, RAB14, RAB1A, RAB20, RAB21, RAB22A, RAB24, RAB27A, RAB29, RAB2A, RAB31, RAB5A, RAB5C, RAB5IF, RAB8A, RAB8B, RAB9A, RABAC1, RAC1, RACK1, RALA, RALGAPA1, RALGDS, RALGPS2, RAMAC, RAMP1, RAN, RANBP2, RANGAP1, RAP1A, RAP1B, RAP2B, RAP2C, RAPGEF1, RARA, RASA3, RASGEF1B, RASGRP1, RASGRP2, RASSF3, RASSF5, RB1, RBBP8, RBM17, RBM23, RBM25, RBM3, RBM38, RBM39, RBM4, RBM47, RBM6, RBM7, RBM8A, RBMX, RBP1, RBP4, RBP7, RBPJ, RBX1, RCAN3, RCC2, RCHY1, RCOR1, RCSD1, REEP5, REL, RELA, RELB, RER1, RESF1, RETN, REX1BD, RFC1, RFTN1, RFX1, RGCC, RGL4, RGS1, RGS16, RGS2, RGS5, RHBDD2, RHEB, RHOA, RHOB, RHOC, RHOF, RHOG, RHOH, RHOQ, RHOT2, RILPL2, RIOK3, RIT1, RNASE6, RNASEH2C, RNASET2, RNF114, RNF115, RNF125, RNF126, RNF13, RNF130, RNF138, RNF144B, RNF145, RNF149, RNF166, RNF168, RNF181, RNF19A, RNF213, RNF7, RNH1, RNMT, ROCK1, ROMO1, RORA, RPA3, RPGR, RPN1, RPN2, RRBP1, RREB1, RRM1, RSBN1, RSL1D1, RSL24D1, RSRC2, RSRP1, RTF1, RTF2, RTKN2, RTN3, RTN4, RTRAF, RUNX1, RUNX3, RUVBL1, RWDD1, RYBP, S100A10, S100A11, S100A12, S100A13, S100A4, S100A6, S100A8, S100A9, S100B, S1PR1, S1PR4, SACM1L, SAMD9, SAMHD1, SAMSN1, SAP30, SAP30BP, SAR1A, SARAF, SAT1, SATB1, SBDS, SBNO2, SC5D, SCAF11, SCAND1, SCML1, SCP2, SDC2, SDCBP, SDCCAG8, SDE2, SDF4, SDS, SEC11A, SEC11C, SEC14L1, SEC24A, SEC61B, SEC61G, SELENOF, SELENOK, SELENOS, SELENOT, SELL, SELPLG, SEM1, SEMA6B, SEMA7A, SEPTIN11, SERF2, SERINC1, SERINC3, SERP1, SERPINA1, SERPINB1, SERPINB2, SERPINB9, SERPING1, SERTAD1, SESN3, SETD2, SETX, SF3A1, SF3B2, SF3B5, SF3B6, SFMBT1, SFMBT2, SFPQ, SFTPC, SFXN1, SFXN3, SGK1, SH2B3, SH2D1A, SH2D2A, SH3BGRL, SH3BGRL3, SH3BP5, SH3GLB1, SH3KBP1, SH3TC1, SH3YL1, SHLD1, SHOC2, SIAH2, SIGLEC14, SIK3, SINHCAF, SIPA1, SIPA1L1, SIRAL2, SIRPB1, SIRT2, SIRT7, SIVA1, SKAP2, SKI, SKIL, SKP1, SLA, SLA2, SLBP, SLC11A1, SLC12A7, SLC15A3, SLC16A10, SLC16A3, SLC16A6, SLC1A3, SLC1A5, SLC24A4, SLC25A19, SLC25A3, SLC25A33, SLC25A37, SLC25A5, SLC25A6, SLC2A3, SLC37A2, SLC38A1, SLC38A2, SLC39A8, SLC3A2, SLC43A2, SLC49A4, SLC66A2, SLC7A5, SLC7A7, SLCO2B1, SLCO3A1, SLCO4A1, SLFN5, SLIRP, SLTM, SLU7, SMAD3, SMAD7, SMAP2, SMARCA2, SMARCA4, SMARCA5, SMARCD1, SMC4, SMCHD1, SMCO4, SMDT1, SMG1, SMIM26, SMIM3, SMS, SMU1, SNN, SNRK, SNRNP27, SNRPA1, SNRPB, SNRPB2, SNRPD1, SNRPD2, SNRPE, SNRPF, SNRPG, SNU13, SNW1, SNX10, SNX3, SNX8, SNX9, SOCS1, SOCS3, SOD2, SORL1, SOX4, SP100, SP140, SPAG9, SPCS1, SPCS2, SPCS3, SPIB, SPOCK2, SPP1, SPPL2A, SPRY1, SPTAN1, SPTY2D1, SQSTM1, SRA1, SREK1, SRGN, SRP14, SRP54, SRP68, SRP72, SRP9, SRPK1, SRPRA, SRRM1, SRRM2, SRRT, SRSF11, SRSF2, SRSF4, SRSF7, SRSF9, SS18, SS18L2, SSB, SSBP1, SSH2, SSR2, SSR3, SSR4, ST13, STAB1, STAT1, STAT3, STAT4, STAT5A, STAT5B, STAT6, STAU1, STK11, STK17B, STK38, STK38L, STK4, STMN1, STMN2, STOM, STOML2, STRAP, STX11, STX4, STX5, STXBP2, STXBP3, SUB1, SUCLG2, SULF2, SUMO1, SUPT3H, SUPT4H1, SUPT5H, SUPT6H, SUPV3L1, SURF2, SURF4, SVIP, SWAP70, SYAP1, SYF2, SYNCRIP, SYNE2, SYNGR2, SYNJ2, SYTL3, TAF10, TAF4B, TAGLN2, TALDO1, TAMALIN, TANK, TAP1, TAPBP, TAX1BP1, TBC1D15, TBC1D7, TBCA, TBCC, TBXAS1, TC2N, TCEAL9, TCF25, TCP11L2, TENT4B, TENT5C, TERF2IP, TES, TESC, TET2, TET3, TFRC, TGFB1, TGFBI, TGIF1, THAP2, THAP3, THBD, THBS1, THEMIS2, THRAP3, THUMPD1, TIGAR, TIGIT, TIMM10, TIMM17A, TIMM50, TIMM8B, TIMP1, TIMP2, TINF2, TIPARP, TKT, TLE4, TLK1, TLNRD1, TLR2, TLR4, TM9SF3, TMA16, TMA7, TMBIM6, TMCO1, TMED10, TMED2, TMED4, TMED5, TMED9, TMEM123, TMEM126A, TMEM14C, TMEM154, TMEM156, TMEM176A, TMEM176B, TMEM179B, TMEM181, TMEM208, TMEM230, TMEM238, TMEM256, TMEM258, TMEM39A, TMEM50A, TMEM59, TMEM87A, TMEM9B, TMF1, TMSB10, TMSB4X, TMX4, TNF, TNFAIP2, TNFAIP3, TNFAIP8, TNFRSF12A, TNFRSF14, TNFRSF18, TNFRSF1A, TNFRSF1B, TNFRSF25, TNFRSF4, TNFSF10, TNFSF12, TNFSF13B, TNFSF8, TNIK, TNIP2, TOB1, TOB2, TOMM20, TOMM22, TOMM5, TOMM7, TP53BP2, TP53INP1, TPI1, TPM3, TPM4, TPP1, TPT1, TRA2A, TRA2B, TRABD, TRAF4, TRAM1, TRAPPC10, TRAPPC4, TRAT1, TREM1, TREM2, TRIM22, TRIM25, TRIM8, TRIR, TRMT112, TSC22D1, TSC22D3, TSPO, TSPYL1, TSPYL2, TSSC4, TTC19, TTC7A, TTN, TUBA1B, TUBA1C, TUBA4A, TUBB, TUBB2A, TUBB2B, TUBB4B, TUBB6, TUFM, TUSC2, TUT7, TWF2, TXN, TXNDC17, TXNIP, TXNL4A, TYMP, TYMS, TYROBP, UAP1, UBA52, UBAC2, UBALD2, UBB, UBC, UBE2A, UBE2B, UBE2D2, UBE2D3, UBE2F, UBE2J1, UBE2K, UBE2L3, UBE2N, UBE2R2, UBE2S, UBE2Z, UBL5, UBXN1, UCHL1, UCP2, UFC1, UFM1, UGP2, UHRF2, UPP1, UQCC5, UQCR11, UQCRB, UQCRFS1, UQCRQ, USF2, USP1, USP10, USP11, USP12, USP14, USP15, USP16, USP22, USP3, USP36, USP47, USP9Y, UXT, VAMP2, VAMP8, VAPA, VASP, VAV3, VCAN, VCP, VDAC1, VDAC2, VEGFA, VIM, VMO1, VMP1, VNN1, VNN2, VPS13C, VPS37B, VPS4B, VPS51, VSIG4, VSIR, WAS, WASF2, WBP11, WDR1, WDR45B, WDR74, WDR83OS, WIPF1, WIPI2, WNT10A, WSB1, WTAP, XBP1, XCL1, XCL2, XPC, XRCC6, XRN2, YBX1, YBX3, YES1, YIF1A, YIPF5, YME1L1, YPEL5, YTHDC1, YTHDF1, YTHDF2, YWHAB, YWHAE, YWHAH, YWHAQ, YWHAZ, ZBTB1, ZBTB10, ZBTB2, ZBTB21, ZBTB43, ZC3H12A, ZC3H12D, ZC3H13, ZC3H15, ZC3H18, ZC3H7A, ZC3H7B, ZC3HAV1, ZCCHC10, ZCCHC2, ZDBF2, ZDHHC12, ZEB1, ZEB2, ZFAND1, ZFAND5, ZFP36, ZFP36L1, ZFP36L2, ZFPM1, ZFYVE16, ZFYVE28, ZHX2, ZMAT2, ZNF165, ZNF207, ZNF267, ZNF331, ZNF571, ZNF622, ZNF627, ZNF683, ZNF800, ZNF830, ZNF831, ZNF90, ZNHIT3, ZNRD2, ZPR1, ZSWIM6, ZYX

Column: mmc21.xlsx-Sheet1-Gene
Genes (542): ACSL1, ACTN4, ACTR2, ADGRE5, AHNAK, AIF1, AKAP13, AKNA, ALOX5AP, AMD1, ANKRD28, ANXA1, ANXA2, ANXA5, APLP2, APMAP, APOBEC3A, APOBEC3G, AQP9, ARAP2, AREG, ARF5, ARF6, ARHGAP9, ARID5B, ARL4A, ARPC1B, ARPC2, ARPC3, ASAH1, ATF3, ATP13A3, ATP1B3, ATP2B1, ATP2B4, ATP5F1E, ATP5MF, ATP5PD, ATP6V0B, ATP6V0E1, B2M, B4GALT1, BASP1, BATF, BAX, BCL2A1, BCL2L11, BHLHE40, BLVRB, BRD2, BTG1, BZW1, C5AR1, CALM1, CALM2, CAPG, CAPZA1, CARD16, CAST, CBLB, CCDC107, CCDC50, CCL20, CCL3, CCL4, CCL4L2, CCL5, CCNH, CD14, CD163, CD2, CD300E, CD3D, CD44, CD52, CD53, CD55, CD58, CD63, CD68, CD69, CD74, CD81, CD8A, CD8B, CD93, CD96, CD99, CDK17, CDKN1A, CEBPB, CEBPD, CEMIP2, CFL1, CFLAR, CHCHD2, CHLSN, CIB1, CITED2, CKLF, CLEC2B, CLEC2D, CLEC4E, CLEC7A, CLIC1, CNOT2, CNOT6L, COMT, COPS9, CORO1B, COTL1, COX6A1, COX6C, COX7A2, COX7B, COX8A, COXFA4, COXFA4L3, CREM, CRIP1, CRYBG1, CSRNP1, CST3, CST7, CSTB, CTNNB1, CTSB, CTSC, CTSL, CTSS, CTSZ, CXCL2, CXCL3, CXCL8, CXCR4, CYBA, CYBB, CYSTM1, DAD1, DBI, DDIT4, DDX24, DDX3X, DDX3Y, DEGS1, DNAJA1, DPYD, DSE, DUSP1, DUSP2, DUSP4, DUSP5, DUSP6, DYNLL1, DYNLT1, EFHD2, EHD1, EIF1, ELF1, ELL2, ELOB, ELOVL5, EMB, EML4, EMP3, ERN1, ETF1, ETS1, EZR, FAM177A1, FAS, FBXO34, FCER1G, FCGR2A, FCGRT, FCN1, FGL2, FKBP11, FKBP5, FLNA, FNBP1, FOS, FOSB, FOSL2, FPR1, FRMD4B, FTH1, FTL, FURIN, FXYD5, FYN, G0S2, G3BP2, GABARAPL1, GADD45B, GADD45G, GAPDH, GATA3, GGA2, GK, GLIPR1, GLIPR2, GLUL, GNA15, GNG2, GNG5, GPCPD1, GPR183, GPRIN3, GRINA, GRN, GSPT1, GSTO1, GSTP1, GUK1, GYG1, GZMA, GZMB, GZMH, GZMK, H2AZ2, H3-3B, HCST, HERPUD1, HERPUD2, HIF1A, HLA-A, HLA-B, HLA-C, HLA-DMA, HLA-DPA1, HLA-DPB1, HLA-DQA1, HLA-DQA2, HLA-DQB1, HLA-DRA, HLA-DRB1, HLA-DRB5, HLA-E, HLA-F, HMGB2, HOPX, ICAM1, ICAM3, ID2, IDH2, IDS, IER2, IER3, IFI27L2, IFITM1, IFITM2, IFNG, IFNGR1, IGFBP7, IL1B, IL1RN, IL2RB, IL32, IL7R, IQGAP1, IQGAP2, IRAK3, ISG15, ITGA1, ITGB1, ITGB2, ITM2C, JAML, JMJD1C, JPT1, JUN, JUND, KDM6B, KLF10, KLF4, KLF6, KLRB1, KMT2E, KRTCAP2, KYNU, LAG3, LAP3, LAPTM4A, LCP1, LCP2, LDHA, LGALS1, LGALS3, LILRB2, LILRB4, LITAF, LMNA, LRPAP1, LSP1, LST1, LYAR, LYST, LYZ, MAF, MAFB, MAFF, MAP1LC3A, MAP1LC3B, MAP2K3, MAP3K8, MARCKS, MCL1, METRNL, MICOS13, MIF, MPEG1, MRC1, MS4A6A, MSR1, MT1X, MT2A, MXD4, MYH9, MYL12B, MYL6, MYO1F, NAMPT, NDRG1, NDUFA1, NDUFA13, NDUFB1, NDUFB2, NDUFB9, NDUFS5, NEDD9, NFE2L2, NFKB1, NFKBIA, NIBAN1, NICOL1, NINJ1, NLRP3, NPDC1, NR3C1, NR4A2, NR4A3, OASL, OAZ1, ODF2L, OLR1, ORAI1, OST4, PABPC4, PARK7, PARP8, PAXX, PBX4, PDE4A, PDE4B, PDIA3, PET100, PFKFB3, PFN1, PGAP1, PGK1, PHLDA1, PHPT1, PHTF2, PIK3R1, PIM1, PIM3, PLAUR, PLCG2, PLEKHA2, PLIN2, PLK3, PLP2, PLSCR1, PLXDC2, PMAIP1, PNP, PNRC1, POLR2L, POMP, PPDPF, PPIA, PPIB, PPIF, PPP1CB, PPP1R15A, PPP2R5C, PPT1, PRDX1, PREX1, PRKCH, PRKX, PRNP, PRP4K, PSAP, PSMA7, PSMB2, PSTPIP1, PTGER2, PTGER4, PTGS2, PTPRC, RAB11FIP1, RAB5IF, RAB8B, RABAC1, RALA, RANBP2, RASGEF1B, RASSF5, RBM38, RBM8A, RBP7, RBPJ, REEP5, REL, RESF1, RGCC, RGS1, RGS2, RGS5, RHBDD2, RHOC, RNF125, RNF144B, RNF149, RNF19A, RNH1, ROMO1, RUNX3, S100A10, S100A11, S100A12, S100A4, S100A6, S100A9, SAMHD1, SAMSN1, SAT1, SCAF11, SDCBP, SEC14L1, SEC61B, SEC61G, SERF2, SERPINA1, SERPINB1, SERPINB9, SERTAD1, SH2D2A, SH3BGRL3, SH3BP5, SH3TC1, SIK3, SLA, SLA2, SLC11A1, SLC16A3, SLC25A3, SLC25A5, SLC2A3, SLC38A2, SLC3A2, SLC43A2, SLC7A5, SMCHD1, SOCS1, SOCS3, SOD2, SP140, SPOCK2, SQSTM1, SRGN, SRSF2, SRSF7, SSR4, STMN1, STMN2, STOM, STXBP2, SUB1, SURF4, SYAP1, SYNE2, SYTL3, TAGLN2, TANK, TENT5C, TGFB1, THAP2, THBS1, TIMP1, TLR2, TMA7, TMEM50A, TMSB10, TMSB4X, TMX4, TNFAIP3, TNFRSF1B, TNFRSF4, TNIK, TNIP2, TPI1, TPM3, TPM4, TRA2A, TREM1, TSC22D3, TSPO, TUBA1B, TUBA1C, TUBA4A, TUBB2A, TUBB4B, TUT7, TXN, TYMP, TYROBP, UBB, UBC, UBE2A, UBL5, UPP1, UQCR11, UQCRQ, VCAN, VEGFA, VIM, VMP1, VNN2, WDR83OS, XCL1, XCL2, YWHAQ, YWHAZ, ZC3H12A, ZEB2, ZFP36, ZFP36L2, ZFYVE16, ZNF831
